Paper: PMC13586229
Gene lists read by software from the paper's tables and supplementary files (Rummagene). Names were converted to human gene symbols, whatever the organism studied; row order is not kept.

Column: 41514_2026_488_MOESM1_ESM.pdf-9-Gene_symbol
Genes (10): FGF21, NAMPT, CXCL9, CXCL10, GDF15, BDNF, APLN, GRN, ADIPOQ, TNF
